Paper: PMC12366829
Source: Rummagene, which extracts columns of genes from supplementary tables. Genes are given as human symbols even where the study used another organism, and not in the table's order.

Column: KGMI_A_2545416_SM8532.docx-0-Target
Genes (5): CD86, CD8A, CD4, CD69, CD163
